Gene lists read by software from the paper's tables and supplementary files (Rummagene). Names were converted to human gene symbols, whatever the organism studied; row order is not kept.

Genes (9): CYP27A1 CYP7A1 FGF19 GAPDH LDLR NR0B2 NR1H4 SLC10A2 SREBF2
Column: fnut-07-617676.nxml--Gene
Caption: Co., Ltd, China. According to the report by Jayashree et al. (18), two primers (**Table 2**)  Primers used in the studyBSH1BSH2FXRFGF19SHPASBTIBABPCYP7A1CYP27A1SREBP-2HMGRHDLRLDLRGAPDH

Paper: PMC7759492
